Paper: PMC3690374
Source: Rummagene, which extracts columns of genes from supplementary tables. Genes are given as human symbols even where the study used another organism, and not in the table's order.

Column: v1.xml-Table_1-Species_Group
Genes (7): PSMA6, PSMA4, PSMA1, PSMA3, PSMA5, PSMA7, PSMA2
